Paper: PMC11118424 (part 6 of 10)
Source: Rummagene, which extracts columns of genes from supplementary tables. Genes are given as human symbols even where the study used another organism, and not in the table's order.

Column: media-1.xlsx-Up_DAPs-Set-2
Genes (959): AAMP ABCA3 ABCB1 ABCC4 ABCC5 ABHD14B ABHD17B ABHD4 ACADL ACE ACOX2 ACSL1 ACTR3 ADAM10 ADAM17 ADAMTS1 ADCYAP1R1 ADGRG1 ADIRF ADK ADRA1A ADRA2A AGRN AHCY AHI1 AHNAK AIF1 AIF1L AK1 AKAP8 AKAP8L AKR1C1 AKR1C3 AKR1C4 AKR7A2 ALDH1L1 ALDH1L2 ALDH3B1 ALG5 AMACR AMBP AMD1 AMER3 AMPD2 ANK1 ANKRD35 ANKRD40 ANKRD45 ANKS6 ANO6 ANOS1 ANP32B ANXA1 ANXA2 ANXA4 ANXA5 AP1AR APBB1IP APCS APEX1 APIP APOB APOBR APOE APOH APOL1 APRT ARAP1 ARFGAP3 ARG2 ARHGAP17 ARHGAP24 ARHGAP6 ARHGAP9 ARHGEF40 ARL6IP4 ARPC1B ARPC2 ARPC5 ASB1 ASL ASNSD1 ATG4C ATG7 ATG9A ATL3 ATM ATP1B3 ATP8A1 AVEN BACE1 BBOX1 BBS2 BBS5 BBS7 BBS9 BCHE BDH2 BLVRA BLVRB BMAL1 BMP2K BMPER BOLA2 BPGM BRAP BRD2 BTK BUB3 BZW1 C15orf40 C1QL1 C1QTNF5 C1R C1S C3 C4A C4B C4BPA C4BPB C6 C8A C8B CA1 CA2 CA3 CA8 CAB39 CACHD1 CALB2 CALCOCO2 CAMK2G CAPG CAPN2 CAPN7 CAPS CARMIL1 CARMIL3 CASD1 CBFB CBX5 CC2D1A CCDC3 CCDC6 CCDC85B CCN1 CCN2 CCP110 CD109 CD151 CD44 CD46 CD5L CDC50A CDH11 CDK5RAP2 CDK7 CDKN1C CEMIP2 CEP112 CEP128 CEP350 CEP63 CFD CFH CFHR1 CFI CGGBP1 CGNL1 CHADL CHD3 CHPF2 CHRD CHRM3 CHST6 CIB1 CISD2 CLCN3 CLCN6 CLCN7 CLDN10 CLIC1 CLIC4 CLNS1A CLSTN2 CLU COL25A1 COLEC12 COPA COPB2 COPG2 CORO1C COTL1 CPM CPNE3 CPNE6 CPPED1 CPQ CPT1A CRHBP CRIM1 CRLF1 CRTAC1 CRYL1 CSK CSNK1D CSNK1E CSPP1 CSRP1 CTHRC1 CTNNAL1 CTSB CTSC CTSS CUTC CYB5B CYB5R2 CYBA CYBB CYGB CYP20A1 DAB2 DAGLB DBI DCAF5 DCTD DDAH2 DDO DDR2 DDX1 DECR2 DEF6 DEK DENND5B DERA DGKG DHRS13 DHX32 DMXL1 DNAAF5 DNAJA1 DNAJC12 DNAJC2 DNAJC9 DNAL1 DNPEP DOCK10 DOCK2 DOCK5 DOCK8 DOK1 DPCD DPYD DRC4 DST DSTYK DTD2 DYNC1I2 ECE1 EEF1A1 EEF1A2 EEF1AKMT1 EEPD1 EFNB3 EFR3A EIF2B3 EIF2S2 EIF3C EIF3E EIF3F EIF3L EIF4A1 EIF4A2 ELK1 ELMO1 EMC8 EMILIN1 EML4 EMX1 ENTPD1 ENTPD2 EPB42 EPHB4 EPS8L2 ERBIN ERCC1 ERCC4 ERLIN2 ETF1 ETHE1 EVA1C EXTL3 EZR F10 F11R F2 F9 FA2H FAAP100 FABP1 FABP5 FABP7 FAM114A1 FAM124A FAM184A FAM50A FAM50B FAM78B FARP2 FAT1 FBLN2 FBP1 FBXO21 FBXO3 FEM1C FERMT3 FGF1 FGF2 FGGY FGL2 FHL1 FHOD3 FLNB FLNC FLT1 FMNL3 FNTA FNTB FOCAD FOXO1 FPGT FRYL FRZB FZD1 GAB1 GABARAPL1 GABPA GAK GALE GALNT7 GAPDH GAS2 GBE1 GBP4 GCLM GDAP2 GDF10 GFAP GGPS1 GID4 GJB1 GLB1 GLO1 GLRX GLUD2 GMFG GMIP GMPR GNG12 GOLPH3L GPC5 GPD1 GPHRA GPI GPN3 GPNMB GPT GRAMD1A GRIK3 GRIN3A GRM1 GSDME GSN GSPT1 GSTP1 GTF2IRD2 GYG2 HADHA HAPLN2 HAT1 HBA1 HBB HBD HBZ HDGF HEBP1 HEBP2 HERC2 HEXB HGF HIVEP3 HLA-C HLA-DRA HMCES HMGB1 HNMT HNRNPF HOOK2 HPGDS HPS1 HRG HS2ST1 HSPA14 HSPB1 HSPB2 HSPB6 HSPB8 HTRA1 HVCN1 ICAM1 IDH1 IFI35 IFNGR1 IFT140 IGFBP5 IKBKB IL17RB IPO9 IQGAP1 IQGAP2 IRAK4 IRF2BPL ISOC1 ISYNA1 ITGA2B ITGA3 ITGA5 ITGA7 ITGAL ITGAV ITGAX ITGB1 ITGB2 ITGB3 ITGB5 ITIH1 ITIH2 ITIH4 ITM2C ITPKB ITPRID2 JMJD6 KCNH7 KCNJ10 KCTD12 KCTD7 KCTD9 KDM8 KIAA0753 KIF13B KIFC3 KLHL32 KLHL41 KRI1 KRT222 KSR1 KXD1 LAIR1 LAMA1 LAMA2 LAMP1 LCMT1 LCN2 LCP1 LGALS1 LGALS9 LGALS9C LHPP LIPA LMBRD2 LMNA LPAR1 LPCAT2 LPIN1 LRP1 LRP11 LRP1B LRP4 LRRC8C LSG1 LSP1 LTA4H LUC7L LUC7L3 LZIC MACF1 MAEA MALT1 MAOB MAP2K3 MAP2K6 MAP3K6 MAP3K7 MAPK1 MAPT MASP1 MATK MATN2 MBIP MCUB MDGA1 MDK MDN1 MEGF9 MGARP MID1IP1 MINDY1 MITD1 MNS1 MOB3A MOB3C MON1A MOSPD2 MPST MRE11 MSH6 MSL2 MSN MT1A MT1F MT1G MT1H MT1X MTAP MTMR10 MTRR MYH10 MYH7B MYO1E MYO7A MYO9A MYO9B N4BP2 NAA16 NAGK NAP1L2 NARS2 NBAS NCDN NCKAP1L NCOA4 NDE1 NDOR1 NDP NDRG4 NEFH NEFL NEFM NEK6 NEK7 NFAT5 NFKB1 NFKB2 NHEJ1 NHLRC2 NKAP NME7 NMNAT1 NOB1 NOL11 NOSIP NPC2 NPEPPS NPLOC4 NPR2 NRIP1 NRIP2 NT5C1A NT5C2 NTN1 NTN3 NUDT3 NUP43 NUTF2 NXPH1 OCRL ODF2 OLFML3 OR1M1 ORC4 OSTM1 PAAF1 PACSIN2 PADI2 PAFAH1B3 PALLD PALM3 PANK2 PAPOLA PAPOLG PAQR8 PARP1 PARVA PARVG PATJ PAXX PBLD PBXIP1 PCDH18 PCIF1 PCOLCE PCYT1B PDE4DIP PDE5A PDGFRB PDPR PDS5A PDS5B PDYN PECAM1 PEG10 PEX12 PEX13 PEX2 PFKM PGGT1B PGLS PGM3 PHF10 PHF6 PHGDH PHLPP1 PHRF1 PHYHD1 PI16 PI4K2A PIGG PIK3CB PILRA PIP4P2 PITPNM1 PKN2 PLAUR PLBD2 PLCB4 PLCD1 PLCD3 PLCXD2 PLD1 PLEC PLEKHD1 PLEKHM3 PLGRKT PLIN3 PLSCR4 PLXDC2 PLXNB1 PMF1 PNPT1 POGZ PON1 PPBP PPCDC PPCS PPFIBP2 PPIA PPL PRAM1 PRDX1 PRDX2 PRDX5 PRDX6 PREPL PRKAB2 PRKAG2 PRKAR1A PRKCI PRKCZ PRKG1 PRMT3 PROS1 PRPF38B PRPH PSD2 PSMA2 PSMA3 PSMA4 PSMA5 PSMA6 PSMA7 PSMB10 PSMB2 PSMB5 PSMB6 PSMB7 PSMC3 PSMD1 PSMD6 PSMD8 PSMD9 PSTK PTER PTGR1 PTMA PTN PTPN6 PTPRC PWP1 PXDC1 PXN PYCARD PYGL QDPR QKI QPRT R3HDM1 RAB26 RAB27A RAB29 RAB31 RAB34 RAB6B RAB9A RAD50 RAI14 RANGAP1 RASGRP2 RASSF8 RBBP9 RBKS RBMS3 RBPJ RCBTB2 RCHY1 RDX RECK REEP3 RENBP RFC4 RGCC RGS3 RHOU RICTOR RIPOR2 RND2 RNF126 RNF13 RNF14 RNPEP RO60 RPE RPN2 RPS27A RPS6KA1 RPS6KA2 RPS6KA3 RPS6KA5 RRBP1 RTCB S100A1 S100A11 S100A12 S100A2 S100A4 S100A6 SAA4 SACS SAMD4A SASH3 SBDS SCARA3 SCIN SCYL2 SDC2 SEC14L2 SELENOP SEMA3C SEMA4A SERPINA4 SERPIND1 SESN1 SESN2 SETD3 SFRP1 SGCB SGCD SGPL1 SGSM2 SH3BGR SH3PXD2B SHROOM1 SHTN1 SIDT2 SIRT3 SLC20A2 SLC25A20 SLC25A29 SLC25A53 SLC30A1 SLC33A1 SLC38A2 SLC38A3 SLC39A12 SLC45A4 SLC4A1 SLC4A2 SLC4A3 SLC5A3 SLC6A12 SLC6A15 SLC6A9 SLC7A11 SLC7A2 SLCO1A2 SLCO3A1 SLIT1 SLIT2 SLIT3 SLMAP SMAD4 SMARCD3 SMC1A SMC3 SMIM1 SMOC1 SMYD5 SNAP23 SOBP SOD1 SOD3 SORD SOX6 SP1 SPAG1 SPAST SPECC1L SPOCK2 SPOCK3 SPON1 SPTA1 SQSTM1 SRPX SRR STAB1 STAG1 STAG2 STARD9 STEAP3 STIM2 STIP1 STK10 STK33 STT3A STX16 SUGT1 SULF2 SWAP70 SYNGR2 SYNM SYT10 SYT6 TAF12 TANC1 TBC1D20 TBC1D2B TBC1D4 TBCB TCAF1 TCEA1 TCF12 TCF25 TCHP TDRD7 TEF TELO2 TESK2 TGFB2 TGFBI THBS1 TIA1 TIMP2 TIPE2 TJAP1 TJP2 TKT TLR2 TMCC3 TMEFF2 TMEM131 TMEM179B TMEM230 TMEM237 TMEM245 TMEM41A TMEM67 TMEM9 TMT1B TNC TNPO1 TOMM34 TOP3B TOR1AIP2 TP53RK TPD52L2 TPMT TPPP3 TRAF4 TRAK1 TRAM1 TRIL TRIM14 TRIM22 TRIM25 TRIM65 TRIP10 TRNT1 TSGA10 TSPAN8 TTC39A TUBGCP3 UBA6 UBE2A UBE3D UBR2 UBR4 UGP2 UGT8 UNC13D UNC5B UPF2 UPF3B UPP1 USF1 USP24 USP5 USP54 USP9X VAMP7 VASP VAT1 VAT1L VAV2 VIM VPS13D VPS29 VPS35 VPS45 VPS51 VWA5A WDR26 WFS1 WLS XPO7 YBX1 YJU2B YPEL5 ZBTB20 ZC3H15 ZKSCAN8 ZNF143 ZNF185 ZNF428 ZNF622 ZNF638 ZNF704 ZNG1A ZNG1B ZYG11B ZZEF1

Column: media-1.xlsx-Up_DAPs-Set-3
Genes (2105): A2M AASS ABCA1 ABCA2 ABCA9 ABCB1 ABCB6 ABCB7 ABCC4 ABCE1 ABCF1 ABCF3 ABHD14A-ACY1 ABHD14B ABI3 ABI3BP ABTB2 ACAA1 ACAA2 ACADL ACADM ACADVL ACIN1 ACO1 ACOT1 ACOX2 ACSBG1 ACSF2 ACSL1 ACSL5 ACSM5 ACSS1 ACSS3 ACTBL2 ACTG2 ACTL6A ACTR3 ACVR1 ACY1 ACYP2 ADAM17 ADCY8 ADCYAP1R1 ADGRG1 ADH1B ADH5 ADHFE1 ADIRF ADK ADNP ADPRS ADSL AEBP1 AFF4 AGFG2 AGMAT AGO1 AGO4 AGT AHCTF1 AHCY AHNAK AIDA AIF1 AIF1L AIFM2 AIP AK1 AK2 AK3 AKAP13 AKAP19 AKAP8L AKR1A1 AKR1B1 AKR1C1 AKR1C3 AKR1C4 AKR7A2 AKR7A3 AKT2 ALAD ALAS1 ALDH1A1 ALDH1A2 ALDH1L1 ALDH1L2 ALDH2 ALDH3A2 ALDH3B1 ALDH6A1 ALDH9A1 ALG11 ALG5 ALKBH5 ALOX5 ALOX5AP AMD1 AMER2 AMPD2 AMT ANKFY1 ANKHD1 ANKRD11 ANKRD17 ANKRD35 ANKRD44 ANO6 ANP32B ANPEP ANTXR1 ANXA1 ANXA2 ANXA4 ANXA5 AP1G2 AP5S1 AP5Z1 APAF1 APBB1IP APEX1 APLNR APOE APPL2 APRT AQP1 AQP4 ARAP1 ARCN1 ARFGAP3 ARFIP1 ARHGAP1 ARHGAP17 ARHGAP18 ARHGAP4 ARHGAP5 ARHGAP6 ARHGAP9 ARHGDIB ARHGEF10 ARHGEF10L ARHGEF12 ARHGEF17 ARHGEF26 ARHGEF37 ARHGEF40 ARHGEF6 ARID1A ARID4B ARL1 ARL3 ARL6IP4 ARPC1B ARPC5 ARRB1 ARRB2 ARSA ARVCF AS3MT ASAH1 ASAP3 ASB1 ASCC2 ASCC3 ASH2L ASL ASPH ASS1 ATF1 ATG3 ATG4C ATG9A ATIC ATL3 ATM ATP11A ATP11C ATPAF2 ATRX B3GLCT BACE1 BAG3 BAZ2A BBOX1 BBS1 BBS2 BBS4 BBS5 BBS7 BBS9 BBX BCAM BCS1L BDH2 BICD1 BICD2 BIN3 BKGD BLOC1S3 BLOC1S4 BLVRA BLVRB BMERB1 BMP2K BOLA2 BOP1 BORCS6 BRD10 BRD3 BRD8 BROX BTN3A1 BTN3A2 BTN3A3 BTRC BZW1 C1QB C1QC C1S C1orf198 C2orf72 C3 C3orf38 C4A C4B C5AR1 C5orf24 C6 C8orf34 CA2 CA8 CAB39L CACHD1 CACNG6 CAD CALB2 CALCOCO2 CALCRL CALD1 CALR CANX CAP1 CAPG CAPN1 CAPN2 CAPN5 CAPN7 CAPNS1 CAPS CAPZA2 CARD16 CARHSP1 CARMIL1 CARMIL3 CASP1 CASP6 CASP7 CAV1 CBFB CBR1 CBR3 CBS CBX3 CBX5 CBX7 CCAR1 CCDC12 CCDC22 CCDC28A CCDC47 CCDC85B CCDC88A CCDC9 CCDC93 CCN2 CCPG1 CCS CD109 CD14 CD151 CD2AP CD38 CD58 CD63 CDC16 CDC42EP1 CDC42EP4 CDC5L CDC73 CDH11 CDH2 CDH20 CDH4 CDK11B CDK4 CDK5RAP3 CDK9 CDKN1B CDKN2AIP CDS2 CEP162 CEPT1 CERS2 CES1 CETN2 CFHR2 CGGBP1 CGNL1 CHADL CHD4 CHDH CHI3L1 CHKB CHMP1A CHMP4A CHRM3 CHUK CHURC1 CIAO1 CISD2 CLASRP CLCC1 CLCN2 CLCN7 CLDN10 CLIC1 CLIC2 CLIC4 CLIC6 CLIP1 CLN5 CLNS1A CLP1 CLU CMBL CMC4 CMPK2 CMTM4 CNDP2 CNN2 CNN3 CNNM3 CNOT1 CNOT12 CNOT7 CNPY4 COA4 COBLL1 COCH COL11A1 COL12A1 COL18A1 COL1A1 COL1A2 COL25A1 COL3A1 COL4A1 COL4A2 COL4A4 COL4A5 COL4A6 COL5A2 COL9A2 COLEC12 COLGALT1 COLGALT2 COMMD1 COMMD3 COMMD3-BMI1 COMMD6 COMMD7 COMMD8 COMMD9 COMT COPB1 COPB2 COPG1 COPG2 COPZ1 CORO1B CORO1C COTL1 CP CPE CPNE3 CPQ CPSF2 CPSF3 CPT1A CPVL CRABP1 CRACD CRADD CRB2 CREB1 CRLF3 CRNKL1 CROCC CRTC2 CRYBG3 CRYL1 CRYZ CSE1L CSF1R CSK CSNK1D CSNK1E CSRP1 CSRP2 CSTB CTDP1 CTHRC1 CTNNA1 CTNNA3 CTNNB1 CTNND2 CTR9 CTSB CTSD CTSF CTSH CTSS CTSZ CUEDC1 CUTA CUTC CWC25 CXCL12 CXCL14 CXorf38 CYB5A CYB5R3 CYBA CYBB CYBRD1 CYFIP1 CYP20A1 CYP27A1 CYP2U1 CYP4F11 CYP4F12 CYP4F2 CYP4F3 DAAM1 DAB2 DAD1 DAG1 DAP DAPK1 DARS1 DBF4B DBI DBR1 DCK DCTD DDAH1 DDAH2 DDB2 DDOST DDR1 DDR2 DDRGK1 DDX1 DDX17 DDX19A DDX21 DDX23 DDX27 DECR1 DEK DENND10 DENND2B DENND5A DEPTOR DERA DES DFFA DHRS13 DHRS7 DHX15 DHX29 DHX38 DHX9 DIDO1 DKC1 DKK3 DLC1 DLG5 DMD DNAAF10 DNAAF5 DNAJB9 DNAJC1 DNAJC13 DNAJC2 DNAJC8 DNAJC9 DNASE2 DNMT1 DNPH1 DOCK10 DOCK11 DOCK2 DOCK7 DOCK8 DPCD DPF2 DPH5 DPH6 DPP3 DPP7 DPY19L3 DPYD DR1 DSP DST DTNA DTNB DTNBP1 DTX3L DTYMK DUSP12 DUSP23 DYNC2H1 DYNC2I1 DYNLT1 ECE1 ECHDC1 ECI1 EDNRB EEF1A1 EEF2K EEIG1 EFEMP1 EFNB1 EFR3A EFS EFTUD2 EGFR EGLN1 EHD1 EHD2 EIF1AX EIF1AY EIF2D EIF2S1 EIF3A EIF3B EIF3C EIF3E EIF3F EIF3G EIF3H EIF3I EIF3L EIF4A1 EIF4A3 EIF4G2 EIF5 EIF5B ELMO1 ELMO2 ELOA ELOVL1 EMG1 EMILIN1 EMILIN2 EML2 EML3 EML4 EMSY ENDOD1 ENGASE ENO1 ENTPD1 ENTPD2 EPB41L2 EPB41L5 EPHX1 EPHX2 EPM2A EPPK1 EPS15 EPS8 EPS8L2 ERAP1 ERAP2 ERBB4 ERBIN ERC1 ERCC1 ERCC4 ERG28 ERLIN1 ERLIN2 ESD ETF1 ETFA ETHE1 EXD2 EXOSC6 EXOSC7 EXOSC9 EZR F11R F13A1 F3 FABP5 FABP7 FADD FAH FAHD2A FAHD2B FAIM FAM114A1 FAM120C FAM124A FAM151B FAM50A FAM8A1 FARP1 FARP2 FAS FAT1 FBL FBLN1 FBLN5 FBN1 FBN2 FBP1 FBP2 FBXO2 FBXO3 FBXO30 FBXO31 FBXO34 FBXO7 FCER1G FCGBP FCGR2A FCHO2 FCSK FDXR FER FERMT2 FERMT3 FEZ1 FGD4 FGD6 FGF1 FGF2 FGGY FGL2 FHL1 FHL3 FIP1L1 FKBP5 FLNA FLNB FLNC FLT1 FMNL3 FN3KRP FNBP1L FNTA FNTB FOCAD FOLR2 FOXO3 FPGT FRMD5 FRMD8 FRS2 FRYL FRZB FSTL1 FTH1 FTL FUBP3 FUCA2 FUT8 FXR1 FYCO1 G3BP1 G6PC3 G6PD GAA GABPA GALE GALK1 GALK2 GALM GALNT16 GALNT2 GALNT7 GALT GAPDH GART GATAD2A GATAD2B GBE1 GBP1 GBP2 GBP3 GCLC GCLM GCN1 GDAP2 GDI2 GEMIN5 GFAP GFRA1 GGH GGPS1 GIMAP1 GIMAP1-GIMAP5 GIMAP4 GIMAP7 GIMAP8 GIPC1 GJA1 GJC2 GLB1 GLO1 GLUD1 GLUD2 GM2A GMFG GMPPB GMPR GNA11 GNA12 GNA13 GNAQ GNE GNG12 GNPDA1 GNPDA2 GNPTAB GNS GOLGA5 GOLGA6L1 GOLIM4 GOLM1 GOLPH3L GPC5 GPD1 GPKOW GPN1 GPNMB GPR37 GPRC5B GPRC5C GPT GPT2 GPX1 GRN GSDMD GSPT2 GSR GSTM1 GSTM2 GSTM3 GSTM4 GSTP1 GTF2F2 GTF2I GYS2 H1-0 H1-1 H1-10 H1-2 H1-4 H1-5 H2BC17 H2BC9 H4C1 H6PD HAAO HACD2 HACD3 HACL2 HADH HADHA HADHB HAT1 HCFC1 HCFC2 HCK HCLS1 HDAC1 HDDC3 HDGF HDGFL2 HEATR1 HEATR5A HEBP1 HEBP2 HEPACAM HEPH HERC2 HEXB HGH1 HHATL HIBCH HIKESHI HIP1R HIVEP3 HLA-DRA HLA-DRB4 HLA-E HLA-G HM13 HMGA1 HMGB1 HMGB2 HMGCL HMGN1 HMGN2 HMGN5 HMOX1 HNMT HNRNPA1 HNRNPA2B1 HNRNPF HNRNPH3 HNRNPM HNRNPUL1 HOGA1 HOMER3 HOOK2 HS1BP3 HSD17B10 HSD17B4 HSD17B8 HSDL2 HSPA1A HSPA1L HSPA6 HSPB1 HSPB6 HSPB8 HSPG2 HTATSF1 HTRA1 HTRA2 HVCN1 HYCC1 HYI ICAM1 ICMT IDH1 IDNK IDS IDUA IFI27L2 IFI30 IFI35 IFIT2 IFIT3 IFIT5 IFT122 IFT140 IFT27 IFT74 IFT88 IGFBP2 IGFBP5 IGFBP7 IGSF1 IGSF11 IK IKBKB IL16 IL18 IL6ST ILF2 ILF3 ILK ILKAP IMPACT IMPDH1 IMPDH2 INPP5D INPPL1 INTS9 IPO8 IPO9 IQGAP1 IQGAP2 IRF2BPL ISOC1 ISY1 ISYNA1 ITGA1 ITGA2 ITGA3 ITGA5 ITGA6 ITGAM ITGAV ITGAX ITGB1 ITGB5 ITGB8 ITIH5 ITM2B ITM2C ITPKB ITPKC ITPR2 ITPR3 IVNS1ABP IWS1 JAK1 JAK2 JAM2 JUP KANK1 KANK2 KANK3 KANK4 KAT7 KBTBD7 KCNN1 KCNN2 KCNN3 KCTD12 KDM3B KDM6B KDSR KIAA0930 KIAA1143 KIAA1671 KIF13B KIF1C KIF5B KIT KLC3 KLC4 KMT2C KPNA3 KPNA4 KPNA5 KPNB1 KTN1 KYNU L3HYPDH LACTB2 LAMA1 LAMA2 LAMA5 LAMB1 LAMB2 LAMC1 LAMC3 LAMP1 LAMP2 LAMTOR1 LAMTOR2 LAMTOR3 LAP3 LBR LCP1 LDAH LDHB LDHD LEMD2 LEO1 LGALS1 LGALS3 LGALS9 LHPP LIMA1 LIPA LIX1 LLGL1 LMAN1 LMAN2L LMNA LMNB1 LMNB2 LMOD1 LPAR1 LPCAT2 LPCAT3 LPIN1 LPP LPXN LRATD2 LRCH2 LRCH3 LRCH4 LRIG1 LRIG2 LRP1 LRRC1 LRRC17 LRRC8A LRTM3 LSM14A LSM4 LSM6 LSP1 LSS LTA4H LTBP1 LUC7L LUC7L2 LUC7L3 LYN LYPLAL1 LYVE1 LZIC MACROD1 MACROH2A2 MAD1L1 MAFG MAFK MAGED2 MAGT1 MAN1B1 MAN1C1 MAN2A1 MAN2A2 MAN2C1 MANBA MANF MAOA MAOB MAP2K3 MAP2K6 MAP3K2 MAP3K5 MAP4K5 MAPK1 MAPK12 MAPK3 MAPK4 MAPK6 MAPK8IP1 MAPKAPK2 MAPKAPK3 MAPKBP1 MAPRE1 MAPT MARCKS MARCKSL1 MASP1 MAT2B MATN2 MAVS MCC MCCC1 MCCC2 MCFD2 MDGA1 MDK MDP1 MED14 MED22 MEGF10 MEGF9 MELTF MEPCE MERTK METAP2 METTL18 METTL3 MFAP1 MFAP2 MFGE8 MGMT MGST1 MICALL2 MID1 MID1IP1 MIF4GD MIOS MIPEP MKRN2 MLC1 MLH1 MMRN2 MNS1 MOB1A MOB3A MOB3B MOCS2 MOCS3 MORC2 MPDZ MPZ MPZL1 MRC1 MRC2 MRE11 MRI1 MSH2 MSH3 MSH6 MSI1 MSI2 MSN MSRB2 MT1A MT1E MT1F MT1G MT1H MT1M MT1X MT2A MTAP MTDH MTHFD1 MTHFS MTM1 MTMR10 MTMR3 MTRR MTSS1 MTSS2 MXRA7 MYCBP MYG1 MYH14 MYH9 MYL3 MYLK MYO1C MYO1E MYO1F MYO6 MYO9B MYOF N4BP1 NADK2 NAGK NAMPT NANP NAP1L4 NAXE NBEAL1 NBN NCBP2 NCK1 NCKAP1L NCOA1 NCSTN NDRG1 NEBL NECAP2 NECTIN2 NEDD1 NEK6 NEK7 NEK9 NELFCD NELFE NEO1 NES NEU1 NF2 NFIA NFIB NFIC NFKB1 NFKB2 NFXL1 NFYB NFYC NHERF1 NHERF2 NHLRC2 NHP2 NIBAN1 NIBAN2 NID1 NID2 NIPBL NKAP NKX2-2 NLE1 NLRX1 NMD3 NME7 NMI NMNAT3 NOB1 NONO NOS3 NOSIP NOTCH1 NOTCH2 NPC2 NPEPPS NPLOC4 NPM1 NPRL2 NQO1 NR2C2 NR3C1 NRBP2 NRIP1 NSMAF NSMCE3 NT5C NT5C2 NTN1 NTN3 NTPCR NUB1 NUBP1 NUBP2 NUCB2 NUCLEOLIN NUDCD2 NUDT1 NUDT5 NUP107 NUP133 NUP153 NUP155 NUP160 NUP188 NUP205 NUP210 NUP43 NUP54 NUP58 NUP62 NUP88 NUP98 NUTF2 NXF1 NXN OARD1 OAS2 OAS3 OCLN ODR4 OFD1 OGFRL1 OLFML3 OPHN1 OPLAH OR1M1 ORMDL3 OSBPL11 OTUD3 OTUD6B OTUD7B OTULIN PABPN1 PACSIN3 PADI2 PAF1 PAFAH1B3 PAICS PAK4 PALD1 PALLD PALMD PALS1 PANK2 PAPOLA PAPSS2 PARD3 PARK7 PARP1 PARP10 PARVA PARVB PARVG PAWR PAXBP1 PAXX PBLD PBRM1 PBXIP1 PC PCBP4 PCDHB3 PCDHGA10 PCDHGA12 PCDHGA3 PCDHGB4 PCDHGC3 PCDHGC4 PCID2 PCK2 PCNA PCOLCE PCYOX1 PCYT1A PDCD4 PDCL PDE7B PDGFRB PDIA4 PDIA5 PDIA6 PDLIM4 PDLIM5 PDPR PDS5A PDS5B PDYN PDZD11 PEA15 PEBP1 PECAM1 PECR PELO PES1 PEX6 PFN1 PGAM2 PGD PGGT1B PGLS PGM1 PGM2 PGM3 PGM5 PHACTR4 PHF10 PHF3 PHF5A PHGDH PHIP PHKA2 PHKG1 PHLPP1 PHPT1 PHYHD1 PHYKPL PI16 PIGG PIH1D1 PIK3AP1 PIK3C2A PIK3C2B PIKFYVE PIPOX PIR PITPNC1 PKN2 PLBD2 PLCB3 PLCD3 PLCG2 PLCXD3 PLD2 PLEKHF2 PLEKHO2 PLGRKT PLIN3 PLOD1 PLOD2 PLPP3 PLSCR4 PLTP PLXDC2 PLXNB1 PLXNB2 PLXNB3 PMCH PML PMVK PNKP PNN PNP PNPO PODXL POFUT1 POLDIP3 POLE3 POLR2A POLR2D POLR2G POLR2I POLR2J POLR2L POMP POR POT1 PPAT PPCS PPFIA1 PPFIBP1 PPFIBP2 PPIA PPIE PPIG PPIL4 PPP1R18 PPP1R1B PPP1R3D PPP4R1 PPP4R3A PPP4R3B PPP6R3 PPT1 PPWD1 PRAM1 PRCP PRDX1 PRDX2 PRDX4 PRDX6 PREX1 PREX2 PRKAB2 PRKAG2 PRKAR1A PRKCA PRKD1 PRKDC PRKX PRMT2 PRMT3 PRMT5 PRODH PROX1 PRP4K PRPF31 PRPF39 PRPF4 PRPF40A PRPF6 PRPF8 PRPH PRPSAP2 PRRC1 PRRC2C PRRG3 PSAP PSAT1 PSD2 PSMA1 PSMA2 PSMA3 PSMA4 PSMA5 PSMA6 PSMA7 PSMB1 PSMB10 PSMB2 PSMB4 PSMB5 PSMB7 PSMB8 PSMB9 PSMC4 PSMD1 PSMD10 PSMD3 PSMD5 PSMD9 PSME1 PSME2 PSMF1 PTAR1 PTBP1 PTBP3 PTER PTGR1 PTGR2 PTGS1 PTK7 PTMA PTN PTPN12 PTPN13 PTPN6 PTPRA PTPRC PTPRM PTPRZ1 PTRHD1 PUDP PXDN PYCARD PYGB PYGL PYGM PZP QKI QPRT QSOX1 QTRT1 RAB11A RAB11B RAB13 RAB21 RAB23 RAB27A RAB28 RAB29 RAB31 RAB32 RAB3IL1 RAB43 RAB5A RAB6A RABEP2 RABGGTB RACK1 RAD21 RAD50 RAI14 RALY RANBP2 RARRES2 RASA3 RASA4 RASA4B RASGRP3 RASSF2 RASSF8 RB1 RBBP4 RBBP5 RBBP7 RBBP9 RBCK1 RBKS RBM14 RBM15 RBM17 RBM22 RBM25 RBM26 RBM27 RBM28 RBM39 RBM4 RBM42 RBM4B RBPJ RBPMS RCBTB1 RCBTB2 RCC1L RCC2 RCHY1 RDX RECK RECQL REEP3 RELA RELL1 RENBP REV3L REXO2 RFC1 RFC2 RFC4 RFTN2 RGL2 RGN RGPD3 RGPD5 RGS3 RHBDF1 RHOBTB3 RHOC RIC3 RIC8A RICTOR RIGI RILPL1 RILPL2 RIMOC1 RIN1 RIN2 RING1 RIPK1 RLBP1 RMDN1 RMDN3 RNASE6 RNASET2 RND2 RNF114 RNF14 RNF149 RNF169 RNF20 RNF213 RNF31 RNF40 RNGTT RNH1 RNPEP RNPS1 RO60 ROCK1 RP2 RPA1 RPAP3 RPE RPN1 RPN2 RPS21 RPS28 RPS6KA1 RPS6KA3 RPS6KA5 RRAGA RRAGB RRAGC RRAGD RRAS RRBP1 RRP15 RRP9 RSF1 RSRC1 RSRC2 RSU1 RTCB RTF1 RTF2 RUFY1 RUVBL1 RUVBL2 S100A1 S100A10 S100A11 S100A16 S100A2 S100A4 S100A6 S100B S1PR1 SAFB SAFB2 SAMD4A SAMHD1 SAP30 SAP30BP SART1 SART3 SASH1 SAT2 SBDS SBF2 SBSPON SCAF4 SCAMP2 SCAMP4 SCARA3 SCARB2 SCD5 SCGN SCIN SCP2 SCPEP1 SCRN2 SDC2 SDC3 SDC4 SDE2 SDSL SEC11A SEC13 SEC14L2 SEC16A SEC22B SEC23B SEC61A1 SEC63 SELENOH SELENOP SELENOS SEMA3B SEPTIN10 SERBP1 SERGEF SERINC1 SERPINB1 SERPINH1 SET SF3A1 SF3A2 SF3A3 SF3B1 SF3B2 SF3B3 SF3B4 SF3B5 SF3B6 SFRP1 SFT2D2 SGCB SGCD SGPL1 SH3BGRL SH3BGRL3 SH3BP4 SH3PXD2B SHARPIN SHMT1 SHROOM1 SHROOM4 SHTN1 SIKE1 SIPA1 SIRT1 SIRT3 SKAP2 SKIC8 SKP1 SLAIN2 SLC15A2 SLC16A1 SLC16A2 SLC17A5 SLC1A3 SLC1A4 SLC1A6 SLC20A2 SLC23A2 SLC25A1 SLC25A20 SLC27A1 SLC30A1 SLC33A1 SLC33A2 SLC38A3 SLC39A11 SLC39A14 SLC39A7 SLC43A3 SLC5A3 SLC75A1 SLC7A11 SLC7A2 SLC9A9 SLCO2B1 SLFN13 SLFN5 SLIT2 SLIT3 SMAD2 SMAD4 SMAD9 SMARCA2 SMARCA5 SMARCB1 SMARCC1 SMC1A SMC1B SMC3 SMCHD1 SMG6 SMG8 SMG9 SMOC1 SMS SMU1 SMYD3 SMYD5 SNAP23 SNAPIN SNRNP200 SNRNP40 SNRPB SNRPB2 SNRPD2 SNRPD3 SNRPG SNTA1 SNTB1 SNTB2 SNW1 SNX1 SNX17 SNX2 SNX27 SNX33 SNX8 SOD1 SOD3 SON SORBS3 SORD SORL1 SOS2 SOWAHC SOX10 SOX2 SOX8 SOX9 SP100 SPARC SPATS2L SPECC1L SPEN SPG11 SPG21 SPOCK2 SPOCK3 SPON1 SPTLC1 SQSTM1 SRBD1 SRGN SRI SRP14 SRP9 SRPRB SRR SRRT SRSF1 SRSF2 SRSF4 SRSF6 SRSF7 SRSF9 SRXN1 SSB SSH3 STAB1 STAG1 STAMBP STARD7 STAT3 STEAP3 STEEP1 STIP1 STK10 STK3 STK33 STK4 STOM STON2 STT3A STUB1 STX18 STX3 STX4 STXBP3 SUCLG2 SULT1A1 SULT1A3 SUPT6H SVEP1 SVIL SWAP70 SYK SYMPK SYNE2 SYNE3 SYNM SYT11 SYT6 SYTL4 SZRD1 SZT2 TAF7 TALDO1 TANC1 TAP1 TAPBP TARS1 TARS3 TASOR TATDN3 TAX1BP3 TBC1D2B TBCA TBCB TBCEL TBL1X TBL1XR1 TBXAS1 TCEA1 TCHP TDRD7 TDRP TERF2IP TES TESK2 TEX2 TFIP11 TGFBI TGFBR3 TGOLN2 THADA THAP4 THNSL2 THOC1 THOC2 THOC5 THRAP3 THSD7A THTPA THYN1 TIAL1 TIMP2 TIMP3 TINAGL1 TIPE3 TJAP1 TKFC TKT TLN1 TLR3 TMA7 TMC6 TMC7 TMCC3 TMED1 TMED9 TMEFF2 TMEM115 TMEM120A TMEM132A TMEM14C TMEM150C TMEM205 TMEM43 TMEM47 TMEM68 TMOD3 TMT1A TMT1B TMX1 TNKS TNPO1 TNS1 TNS2 TNS3 TOMM34 TOPORS TOR1AIP2 TP53BP2 TPD52L1 TPM4 TPP1 TPPP3 TPR TPRKB TPST1 TRA2A TRA2B TRADD TRAM1 TRIM13 TRIM21 TRIM22 TRIM25 TRIM28 TRIM4 TRIM47 TRIM56 TRIOBP TRIP10 TRIP4 TRIP6 TRMT112 TRPT1 TRRAP TSC22D4 TSHZ1 TSLIG3C TSN TSPAN14 TSPAN6 TSPO TSPYL4 TST TTC21B TTC33 TTC38 TTF1 TTR TTYH2 TUB TUBGCP2 TUBGCP3 TULP3 TUT4 TWF1 TXLNA TXLNG TXNDC17 TXNDC5 TXNIP TXNRD1 TYMP TYW5 U2AF1 UACA UAP1L1 UBA6 UBE2H UBE2I UBE2L3 UBE2L6 UBE4A UBTD1 UBTD2 UBTF UBXN4 UEVLD UFC1 UFL1 UGDH UGP2 UGT8 UMAD1 UNC119B UNC5B UPF1 UPF2 UQCC4 USE1 USP34 USP39 USP40 USP47 USP48 USP9X UTRN VAMP5 VANGL2 VASN VASP VAT1 VAV1 VAV3 VCAM1 VCAN VCL VCP VIM VPS13C VPS35L VPS39 VPS41 VPS4B VPS72 VSIG4 VSIR VTN VWA5A WAPL WASF2 WDFY2 WDR1 WDR12 WDR19 WDR43 WDR45B WDR6 WDR82 WDR91 WDSUB1 WFS1 WIPF1 WLS WNT5A WNT7A WTAP WWOX XIAP XPO1 XPOT XRCC5 XRN1 XYLT1 YAP1 YBX1 YEATS4 YES1 YPEL5 YY1 YY2 ZBED8 ZBTB20 ZC3H14 ZC3H15 ZC3H18 ZC3H7A ZC3HAV1 ZCCHC24 ZCCHC8 ZEB2 ZFP36L1 ZFP36L2 ZFYVE26 ZHX2 ZHX3 ZMIZ1 ZNF185 ZNF24 ZNF592 ZNF706 ZNHIT2

Column: media-1.xlsx-Up_DAPs-Set-4
Genes (1127): A2M ABCC4 ABHD14B ABHD2 ABHD3 ABI3 ABI3BP ACADL ACOT1 ACOX2 ACSBG1 ACSS1 ACVR1C ACYP2 ADA2 ADAMTS1 ADCY8 ADCYAP1R1 ADGRG1 ADH1A ADH1B ADH5 ADPRH ADSL AEBP1 AFF4 AFG2B AGO3 AGRN AHNAK AIF1 AIFM3 AK1 AK9 AKAP19 AKR1C1 AKR1C3 AKR7A2 ALAD ALCAM ALDH1L2 ALDH9A1 ALG8 ALOX5 AMOTL2 ANKRD12 ANKRD35 ANKRD45 ANO5 ANO6 ANP32A ANTXR2 ANXA1 ANXA2 ANXA5 AOX1 APBB1IP APCS APEX1 APLNR APOE APRT AQP4 ARG2 ARHGAP17 ARHGAP29 ARHGAP4 ARHGAP6 ARHGDIB ARHGEF10 ARHGEF37 ARHGEF5 ARL6IP4 ARPC1B ARPC5 ARVCF ARX ASAH1 ASAP3 ASCC2 ASH2L ASPH ASRGL1 ASS1 ATG9A ATL3 ATP11B AUTS2 B2M B3GALNT1 B3GALT1 B3GALT6 B4GALNT1 BAG3 BANF1 BBLN BBOX1 BBS2 BBS9 BCAM BCAR3 BDH2 BLVRB BMP2K BMPER BMPR1A BNIP1 BOLA2 BRD10 BRD2 BRD7 BROX C15orf40 C1QA C1QB C1QC C1QTNF5 C1orf167 C4A C4B C5AR1 C6orf120 CA13 CACHD1 CACUL1 CALCRL CALD1 CAPG CAPN2 CAPNS1 CAPS CARD8 CARHSP1 CASP7 CASP8 CAVIN1 CBFB CBX1 CBX3 CBX5 CCDC12 CCDC28B CCDC85B CCDC86 CD109 CD151 CD163 CD180 CD209 CD320 CD34 CD44 CD74 CDH11 CDH20 CDH5 CDK19 CDK2 CDK5RAP2 CDKN1B CDKN1C CDKN2C CEMIP CENPC CENPV CEP104 CEP162 CEP192 CEPT1 CERS1 CERT1 CETN3 CFAP418 CFD CGGBP1 CGNL1 CHLSN CHST6 CHST7 CHSY1 CIB1 CLCN2 CLCN7 CLDN10 CLIC1 CLIC2 CLK1 CLK2 CLN6 CLU CMBL CNDP2 CNGA3 CNN2 CNN3 COBLL1 COL11A1 COL14A1 COL15A1 COL18A1 COL1A1 COL1A2 COL23A1 COL25A1 COL3A1 COL4A1 COL4A2 COL4A4 COL4A6 COL5A2 COL6A1 COL6A2 COL6A3 COLEC12 COLGALT1 COLGALT2 COMT COPE COPZ1 CORO1B COTL1 CPNE3 CRABP1 CRLF1 CRNKL1 CRYL1 CSRP1 CSRP2 CTCF CTHRC1 CTSB CTSC CTSS CTSZ CYBA CYBB CYP20A1 CYP27A1 CYP4F11 CYP4F2 CYP4F3 CZIB DAB2 DAD1 DBF4B DBI DCAF7 DCN DCTD DDAH2 DDB2 DDX17 DDX56 DEF8 DERA DES DFFA DIDO1 DNAJB9 DNAJC8 DNAL1 DNMBP DOCK2 DOCK8 DOK3 DPH6 DPY19L4 DPYD DTNA DTNB DTNBP1 DTX3L DUSP14 DYNC1I2 DYNC2LI1 DYNLT2B ECHDC1 EEF1A2 EFEMP1 EGFR EHMT2 EIF1AY EIF2D ELK1 ELOF1 ELOVL5 EMC10 EMC2 EMC4 EMILIN1 EMILIN2 EML3 ENDOD1 ENGASE ENOX2 ENTPD2 EPB41L2 EPPK1 EPS15 EPS8L2 ERBB4 ERBIN ERCC4 ERH ERLIN1 ERLIN2 ERMP1 ERO1B ESD ESPL1 ETFB EXOSC6 EXTL3 EZR F13A1 F3 F9 FABP5 FABP7 FADS6 FAM114A1 FAM135A FAM199X FAM234A FAM50A FAM50B FAM76B FBLIM1 FBLN1 FBLN5 FBN1 FBN2 FBP1 FBP2 FBXL19 FBXL7 FBXO45 FCER1G FCGBP FCGR1A FCGR3A FDXR FEM1A FEN1 FERMT3 FGD6 FGL2 FHL1 FIG4 FKBPL FLNA FLNB FLNC FLT1 FMOD FNTA FOLR2 FRG1 FRMD5 FRMPD1 FRYL FRZB FSTL1 FTL FUBP3 GAB1 GABPA GALK1 GALM GALNT7 GALT GAPDH GBP1 GBP2 GBP4 GCHFR GCLM GDF10 GFAP GID4 GIMAP1 GIMAP5 GJA1 GM2A GMFG GMPR GNA13 GNAQ GNG12 GNG8 GOLPH3L GON4L GPNMB GPR180 GPR34 GPRC5B GPT GRAMD1C GRAMD2B GRB2 GRN GSN GSTP1 GTF2I GTF3C3 GYG1 GYG2 H1-0 H1-1 H1-10 H1-2 H1-4 H1-5 H2AC21 H2AC7 H2AX H2AZ2 H2BC17 H2BC9 H3-3A H3C15 H4C1 H6PD HADHB HAVCR2 HDGF HEPACAM HERPUD1 HGF HHIPL1 HIKESHI HLA-DMB HLA-DPA1 HLA-DRA HLA-DRB3 HLA-G HMGA1 HMGB1 HMGB2 HMGN2 HNMT HNRNPA2B1 HNRNPF HNRNPH1 HNRNPU HOGA1 HP1BP3 HPS1 HS1BP3 HSD17B10 HSD17B7 HSD3B7 HSPA1L HSPA2 HSPB1 HSPB6 HSPB8 HTATSF1 HTR1B HTRA1 HVCN1 ICAM1 IDH1 IFI30 IFI35 IFT140 IGFBP5 IGSF1 IL17D IL4I1 IMPDH1 IMPDH2 ING1 IQGAP1 IQGAP2 ISOC1 ITGA2 ITGA3 ITGA6 ITGA7 ITGA9 ITGAL ITGAX ITGB1 ITGB3 ITGB4 ITIH5 ITM2C ITPKB ITPKC ITPR2 ITPRID2 IWS1 KANK1 KANK2 KAT6B KCNJ10 KCNN2 KCNN3 KDSR KEAP1 KIF13B KIT KLHDC10 KNOP1 KPNA2 KTN1 KYNU L3HYPDH LACTB2 LAIR1 LAMA1 LAMB2 LAMC1 LAMP1 LAMP2 LAMTOR3 LAMTOR5 LBR LCP1 LEMD2 LFNG LGALS3 LGALS9 LHPP LIMA1 LIMS1 LIPA LLGL1 LMNA LMNB1 LMOD1 LPCAT3 LPIN1 LPP LRIG1 LRRC1 LRRC3B LRTM3 LSP1 LTBP1 LTF LUC7L2 LUC7L3 LYAR LYN LYVE1 LZIC MACIR MAFG MAFK MAN2B2 MANEAL MAOB MAP3K20 MAP3K6 MAPKAP1 MAPT MARCKSL1 MASP1 MAST1 MATK MATN2 MAZ MBD1 MCC MCFD2 MCRIP2 MDGA1 MDK MEAF6 MECP2 MEN1 METTL14 MGAT5 MGP MGST1 MGST2 MICALL1 MICALL2 MID1IP1 MITD1 MLC1 MORF4L1 MORF4L2 MPG MPST MPZ MRE11 MRFAP1 MRGPRF MRNIP MSH6 MSI1 MSN MSR1 MTTP MXRA8 MYD88 MYLK MYO1C MYO6 MYO9B MYOF MYORG NAB1 NACC2 NALCN NAP1L3 NBN NCKAP1L NCOA1 NDP NECAP2 NEDD1 NEK4 NEK6 NEK7 NEMP1 NES NFATC2 NFIA NFIC NFKB1 NFKBIA NFYB NFYC NHERF1 NIBAN2 NID1 NINJ1 NIP7 NIPBL NKAP NMI NMNAT1 NOAZFP NOC3L NOG NOL10 NOP56 NOP58 NOS2 NOSIP NOTCH2 NPC1 NPC2 NPEPL1 NPL NPNT NQO1 NR1D1 NRDE2 NRF1 NSL1 NSUN5 NT5DC1 NTHL1 NTN1 NTN3 NUBP2 NUCB2 NUCLEOLIN NUDC NUDT1 NUDT5 NUMA1 NUP188 NUP210 NUP37 NUP58 NXT1 NXT2 OBSL1 OCLN OGN OLFML1 OLFML3 OR1M1 OSTM1 P2RX4 PABPC1 PACSIN3 PADI2 PAIP2 PAIP2B PALLD PAPLN PAPOLA PAQR8 PARD3 PARP1 PARP2 PARVA PARVB PARVG PATJ PAXX PBXIP1 PCDHB5 PCNX2 PCOLCE PDGFA PDLIM1 PDLIM3 PDLIM4 PDLIM5 PDS5A PDS5B PDZRN3 PECAM1 PF4 PF4V1 PFN1 PGGT1B PGLS PGM3 PGM5 PHC2 PHF10 PHGDH PHKG1 PHLDA1 PHLDB1 PHYHD1 PHYKPL PI16 PIAS2 PIR PIRT PKN2 PLA2G15 PLA2G4A PLBD1 PLCD1 PLCD3 PLCG2 PLEC PLEK PLEKHH3 PLEKHO2 PLOD1 PLOD2 PLOD3 PLP2 PLPP1 PLPP3 PLSCR4 PLTP PLXDC2 PLXNB1 PLXNB2 PLXNB3 PNN PNP PODXL POGLUT3 POLD1 POLR2G POLR2K POLR3GL POU2F1 POU3F3 PPAN PPBP PPFIBP2 PPP1R8 PPP4R3A PPT1 PRCP PRDX1 PRDX4 PRDX6 PRELP PRKAA1 PRKAB2 PRKAR1A PRKCI PRKD3 PRKG1 PRKRIP1 PRMT3 PRPF18 PRPF38B PRPH PSAT1 PSD2 PSMA1 PSMA3 PSMA4 PSMA6 PSMB5 PSMB8 PSMB9 PSMD9 PTBP1 PTBP3 PTER PTGIS PTGS1 PTMA PTPN2 PTPN6 PTPRC PTPRM PTTG1IP PUS7 PXDC1 PYCARD PYGM PZP QKI QPRT RAB34 RAD1 RAD21 RAD50 RALY RAMP1 RANGRF RAPGEF3 RARRES2 RBBP5 RBM12 RBM22 RBM24 RBM41 RBPJ RCBTB2 RCC1 RCC2 RCOR1 RCOR3 RDH10 RDX RECQL REEP3 RERG RFC4 RFC5 RFTN2 RFX1 RGCC RHPN2 RIF1 RILPL2 RING1 RIOX2 RIPK1 RLBP1 RNASE4 RNASE6 RND2 RNF11 RNF113A RNF114 RNF130 RNF213 RNH1 RNPS1 RO60 RP2 RPA1 RPAP3 RPE RPN1 RPP40 RPRD1A RPRD1B RPS6KA2 RPS6KA5 RRBP1 RSRC1 RSU1 RTF2 RTL6 RTN2 S100A10 S100A11 S100A2 S100A4 S100A6 S100B S1PR3 SALL2 SAMSN1 SASH1 SASH3 SBDS SBSPON SCAF11 SCAMP2 SCARA3 SCD5 SCIN SCN7A SCPEP1 SCRIB SEC14L2 SELENOP SELENOS SEPTIN10 SERF2 SERPINC1 SERPINH1 SFRP1 SFT2D2 SGCB SGCE SGPL1 SH2D4A SH3BP2 SH3PXD2B SHISA8 SIPA1 SIRAL2 SKAP2 SKI SLC19A3 SLC20A2 SLC23A2 SLC37A4 SLC38A3 SLC39A11 SLC39A12 SLC39A14 SLC39A7 SLC43A3 SLC46A1 SLC5A3 SLC6A11 SLC6A13 SLC7A11 SLC7A6OS SLC9A9 SLIT3 SMAD1 SMARCC1 SMC1A SMC3 SMC6 SMIM20 SMOC1 SMOX SMTN SNRPB SNRPE SNRPG SNTA1 SNTB2 SNX17 SOAT1 SOD3 SOX10 SOX2 SOX5 SP100 SP4 SPA17 SPARC SPAST SPATA7 SPATS2L SPOCK2 SPOCK3 SQOR SQSTM1 SRI SRSF1 SRSF10 SSBP3 SSC5D ST7 STAB1 STAG1 STAG2 STARD10 STARD7 STEAP3 STEEP1 STIM2 STK33 STK36 STON2 STT3A STX3 SULF2 SVIL SYK SYNM SYPL1 SYTL4 TAB2 TAF4 TAF5 TALDO1 TAP1 TAPBP TARDBP TAX1BP3 TBC1D20 TBL1X TBL1XR1 TBXAS1 TCEA1 TCHP TEP1 TERF2IP TGFB1I1 TGFB2 TGFBI THNSL2 THOC2 THYN1 TICAM1 TIMP1 TIMP2 TIMP3 TJP2 TKT TM2D1 TMBIM6 TMED10 TMEM127 TMEM132A TMEM168 TMEM178A TMEM47 TMEM67 TMEM87B TMPRSS5 TMX1 TNFAIP2 TNFAIP8 TNIP2 TNS2 TNS3 TNXB TOMM34 TPM2 TPP1 TPPP3 TRADD TREM2 TRIM22 TRIM25 TRIM47 TRIP10 TRIP6 TRO TRPC4 TRPM1 TSC22D4 TSLIG2 TSPAN14 TSPAN5 TSPAN6 TSPO TST TTLL12 TTR TXLNG TXNL4B TYMP UBE2H UBE2I UBL5 UBR2 UBR7 UIMC1 UNC13D UPF1 UPF2 UPF3B USP22 USP24 UTP18 UTRN VAMP5 VAMP8 VASN VASP VAT1 VAV1 VAV2 VAV3 VCAN VCP VEZF1 VIM VPS26A VSIG4 VWA5A WBP4 WDR12 WDR74 WDR82 WFS1 WLS WNT5B WRAP73 XPC YAP1 YBX1 YBX3 YEATS4 YIPF6 YJU2B YPEL5 YY1 ZBED8 ZBTB20 ZC3H11A ZC3H14 ZCCHC24 ZFP36L1 ZHX2 ZMYND11 ZNF207 ZNF22 ZNF24 ZNF407 ZNF512 ZNF646 ZNF706 ZNF740 ZYG11B
